Paper: PMC3059778
Gene lists read by software from the paper's tables and supplementary files (Rummagene). Names were converted to human gene symbols, whatever the organism studied; row order is not kept.

Column: 10552_2011_9726_MOESM1_ESM.doc-0-Unnamed_1; 10552_2011_9726_MOESM1_ESM.doc-1-Unnamed_0
Caption: Supplementary material 1 (DOC 828 kb)
Genes (10): CBS MTHFD1 MTR TYMS MAT2A MTHFR DHFR SHMT1 FOLR1 SLC19A1
